Paper: PMC12487678
Source: Rummagene, which extracts columns of genes from supplementary tables. Genes are given as human symbols even where the study used another organism, and not in the table's order.

Column: jciinsight-10-192890-s138.xlsx-Fig_1-Fig_1B
Genes (67): MMP14 COL6A3 MMP19 CCN2 CERT1 COL4A1 COL4A4 COL4A2 COL11A2 MMP2 BMP5 COL17A1 COL8A1 WNT16 MMP13 MMP17 TGFB3 VIT COL27A1 VIM WNT10A MMP28 WNT9A MMP11 COL9A3 PDGFRB ACKR3 WNT7A COL5A3 COL26A1 TGFB1 ADAMTS8 COL6A6 WNT7B COL9A2 COL4A6 COL5A1 MMP9 NPNT SFRP2 COL22A1 ITGB6 MMP15 COL3A1 COL25A1 ACKR2 MMP1 COL4A3 COL14A1 COL1A2 COL18A1 COL5A2 MMP16 TGFBR2 TNC COL1A1 COL16A1 COL6A1 MMP25 PDGFB WNT11 COL4A5 COL13A1 COL7A1 COL11A1 ITGBL1 ITGA8
